Paper: PMC9410732
Source: Rummagene, which extracts columns of genes from supplementary tables. Genes are given as human symbols even where the study used another organism, and not in the table's order.

Column: Table_1.docx-0-Gene_Name
Caption: a CFX connect thermocycler (Biorad Laboratories Ltd., Hertfordshire, UK). Primer sequences are provided in **Supplementary Table S1**  Click here for additional data file
Genes (12): ARG1, GAPDH, IL1B, MMP10, MMP12, MMP13, MMP2, MMP3, MMP9, NOS2, TNF, YWHAZ
